Paper: PMC5059870
Source: Rummagene, which extracts columns of genes from supplementary tables. Genes are given as human symbols even where the study used another organism, and not in the table's order.

Column: cddis2016271x8.xls-sig_diff_exp_genes_DV90-significantly_FDR_10E-4_differentially_expressed_genes_log2_fold_change_0_5
Caption: Click here for additional data file
Genes (338): ABCF2, ACSL5, ADARB1, ADGRF1, AEN, AFF4, AGMAT, AHR, AKAP13, AKAP19, ALDH1B1, ALDH6A1, ALYREF, AMPD2, ANAPC16, ANK1, ANKRD13B, ANKRD45, APLP2, APOBEC3C, APPBP2, ARHGDIG, ARMC6, ARRDC3, ARRDC4, ATRX, B2M, BCL2, BCL6, BCL6B, BRD2, BRIX1, CASTOR2, CBS, CCDC86, CCNDBP1, CDC42BPB, CDCA7, CDH17, CDIN1, CDKN1B, CEMIP2, CFLAR, CHCHD7, CHST3, CIRBP, CITED2, CLPP, CLSTN3, CPT2, CSRNP2, CTSB, CTTNBP2NL, CYP20A1, DAG1, DCTD, DCXR, DDX21, DDX39A, DDX54, DENND2D, DFFB, DGCR2, DHODH, DHRS2, DHX37, DIMT1, DLGAP4, DNA2, DPH2, DUS2, DUSP1, DUSP6, DYNLL2, DYRK1B, E2F2, E2F8, EFR3B, EGR1, EIF4EBP2, ELMO2, ENTREP3, ERI2, ERN2, EXOSC8, FAM149B1, FASTKD1, FUCA1, FUT4, GADD45B, GCNT4, GDE1, GEMIN4, GINS1, GINS3, GJB3, GPRC5B, GTF2B, H1-0, H1-10, H2BC21, H2BC5, H3C1, H4C8, HEXIM1, HIF1A, HIF1AN, HK2, HNF1A, HPDL, HSD3B7, IARS1, ID1, IER2, IFRD2, IKZF3, IL27RA, IL6ST, INPP5D, IPO11, IRF7, ISG20L2, ITGA2, JAK1, JPH1, JUN, JUNB, JUND, KAT2A, KCTD13, KIAA0319L, KLHL24, KRCC1, LAD1, LCOR, LGALSL, LIN9, LSM11, LTBR, LTV1, MAP2, MAT1A, MCAT, MCL1, MCM10, MCM2, MCRS1, MDM2, METTL14, METTL4, MGME1, MIDN, MISO1, MLKL, MMACHC, MMP24OS, MOB3B, MRM1, MRPL4, MRPS15, MRTO4, MTNR1A, MUC1, MYBBP1A, MYBL2, MYC, MYL6, MYLIP, NAA25, NABP2, NCOA3, NCOA5, NCR3LG1, NCS1, NDC1, NEU1, NFKBIA, NFKBIZ, NFYA, NIP7, NIPAL2, NIPAL4, NLE1, NME6, NQO1, NR1D1, NR2C2AP, NR4A1, NUP88, OGDH, OPTN, OR51E1, ORMDL2, OTOP2, PAK1IP1, PARD6B, PARP2, PCSK5, PES1, PHETA2, PICALM, PIK3AP1, PINK1, PNMA1, PNO1, PNPLA8, PNRC1, POLR1E, POLR1G, POP1, PPID, PPIF, PPIL1, PPP1R15A, PPRC1, PRMT5, PTMS, PTPRG, QRSL1, QTRT2, RABGAP1, RAC3, RBM28, RETSAT, RGS16, RGS2, RHOB, RHPN2, RIPK1, RPA2, RRP1, RRS1, RSPH3, SASS6, SAT1, SCARA3, SCARB1, SCFD2, SEMA5A, SERPINB1, SERTAD1, SH2D4A, SIRT1, SLC14A1, SLC17A9, SLC1A3, SLC25A32, SLC29A1, SLC38A5, SLC43A3, SLC44A2, SLC44A5, SLC5A6, SLC7A6, SLFN5, SMAGP, SMIM14, SMYD5, SNX1, SOCS1, SPHK1, SPR, SRM, ST6GAL1, STEAP3, SUPV3L1, SUV39H1, SYT11, TACO1, TANGO2, TANGO6, TBC1D30, TCOF1, TERF2IP, TFAP4, TFB2M, TIMM21, TIMM9, TLCD3A, TLR3, TM4SF1, TM7SF2, TMC7, TMEM109, TMEM175, TMEM204, TNF, TNFAIP3, TNRC6C, TOE1, TOMM40, TOMM40L, TRAF5, TRIB1, TRIB3, TRIM47, TRIP13, TRMT1, TRPM6, TSLIG3C, TSR1, TST, TTC19, TTC27, TUFT1, TXNIP, UNC13B, URB2, USP11, UTP15, UTP25, UTP4, VSIG1, WDR3, WDR4, WDR43, WDR44, WDR74, XAF1, XPO5, XPR1, XYLB, YARS2, ZBTB2, ZER1, ZFP36, ZFYVE1, ZKSCAN1, ZMYND8, ZNF215, ZNF280C, ZNF485, ZNF584, ZNF618, ZNF689, ZNF814, ZSWIM6, ZYG11B
